Paper: PMC8946661
Source: Rummagene, which extracts columns of genes from supplementary tables. Genes are given as human symbols even where the study used another organism, and not in the table's order.

Column: cancers-14-01414.nxml--SETD7-Target
Caption: degradation by the proteasome, stimulate or inhibit their activity, and/or modulate their subcellular localisation (**Table 2**)  Effects of SETD7-mediated methylation in target proteinsE2F-1GLI3ARROR-a2Catenin beta-1YY2Sam68RIO1SUV39H1Hif-1-ap53pRbDNMT1ERaPPP1R12A
Genes (10): SUV39H1 GLI3 PPP1R12A DNMT1 YY2 AR RB1 E2F1 KHDRBS1 RIOK1
